Gene lists read by software from the paper's tables and supplementary files (Rummagene). Names were converted to human gene symbols, whatever the organism studied; row order is not kept.

Genes (7): F3, F9, F2, ATP5PF, F5, F8, F7
Column: foods-12-04139.nxml--F_No
Caption: of the ginger oil nanoemulsion formulations was assessed. According to the data reported in **Table 5**  The measurements of pH, viscosity, and CI% of the prepared ginger oil nanoemulsionF1F2F3F4F5F6F7F8F9

Paper: PMC10670723
